Paper: PMC4041455
Gene lists read by software from the paper's tables and supplementary files (Rummagene). Names were converted to human gene symbols, whatever the organism studied; row order is not kept.

Column: supp_gku282_nar-00250-met-k-2014-File008.xls-SuppTable_S4_Assay_genes-Unnamed_1
Caption: SUPPLEMENTARY DATA
Genes (29): MAP2K2, AKT2, MAPK1, TP53, MTOR, MAPK8, NRAS, MAP2K7, JAK1, PLCG1, SMAD4, STAT1, AKT1, PRKCA, BRAF, MAP3K1, MAPK3, EGFR, TEP1, STAT3, ARAF, RAF1, TGFBR2, MARK3, APC, JAK2, KRAS, HRAS, MAP2K1

Column: supp_gku282_nar-00250-met-k-2014-File008.xls-SuppTable_S4_Assay_genes-Unnamed_2
Caption: SUPPLEMENTARY DATA
Genes (313): PCDH15, CSNK1G2, CDKN1A, TPR, ESR1, BIRC5, TOP2A, BAX, FAS, ABCA7, NOS3, AURKA, TCF3, CARM1, ABCC3, FGFR3, EPHA3, MTOR, ADGRD1, PRKCZ, TP73, STAT1, ZFY, MAP2K1, BIRC6, BRIP1, CTNNA1, HNF1A, TNR, EPHB4, RARA, CSF1R, KBTBD11, ETV4, FOXO3, ADGRA2, CDKN2D, TP53, CDK6, EPHB1, ARFRP1, CSMD3, KDR, APC, ATM, TRRAP, IRS1, E2F1, SOCS1, TEK, ERBB3, SMAD2, TCF4, NEK11, ERN2, SUZ12, ABL1, NTRK3, PARP1, LMO2, NOTCH3, MAP2K7, ZNF521, STAT3, FBXW7, CDC42BPB, FANCA, MYH9, CLTC, GRB2, CDX2, RIPK1, HDAC2, DACH2, DDB2, CBL, ERCC1, SP1, ANAPC5, CBFA2T3, PLCG1, MYH2, KLHDC4, TPM3, SMAD3, MLH1, RAD50, FES, PPP2R1B, GNAS, EGF, NTRK1, CDKN2A, AGAP2, PCNA, APC2, PLCB1, DNMT1, IGF2R, RB1, JAK1, ACVR1B, HDAC1, TSC2, SF3B1, PLCG2, REM1, TCF12, KMT2C, FLT3, CCNE1, MDM2, ACVR2A, SKP2, BRCA2, RET, CHEK1, JAK2, FOS, PIK3CG, HIF1A, SOS1, KLF6, AR, XPA, MYCL, FHOD3, EPHB6, DGKB, CDK4, TSC1, EPHA8, DOT1L, DLG3, CDK2, PMS2, INSR, TGFBR2, CDH1, FANCD2, GSK3B, MEN1, TERT, DCC, EED, CERK, SDHB, DNMT3B, XPC, CABLES1, TYK2, NOTCH1, MAPK8, ST6GAL2, FOXP4, BRCA1, ROR2, PML, PDGFRA, VEGFD, TTK, CHEK2, CREBBP, MRE11, PTPRB, HGF, ATP5F1A, DIRAS3, COL1A1, SMARCB1, IL2RG, AKT1, CHD5, PIK3CB, FLT4, BCL2, BUB1B, HMGA1, PPP2R1A, PIK3R2, EP300, CYP1B1, FLNC, CDH10, CDC73, BCL11A, GAB1, MAP2K2, EZH2, MDM4, BARD1, WRN, WT1, FLG2, ERCC4, ADGRB3, PCDH18, ESR2, KIT, TNNI3K, ARAF, ROR1, CDKN1B, PDGFB, PTGS2, CDKN2C, RAF1, MAP2K4, RAD51, ERCC5, VEGFA, BRAF, PPARG, FH, CAV1, NAV3, TPO, TAF1, FANCE, SLC1A6, SMARCA4, AKT2, MSH2, PDGFRB, RPS6KA2, MAPK3, ROS1, ERBB2, HM13, PRKAA2, RUNX1, NBN, NOS2, NRAS, CDC42, FGFR4, CYFIP1, CCND2, MET, IFNG, MPL, THBS1, PRKCA, DCLK3, EPO, FN1, OMA1, CDKN2B, PIK3CD, CYP19A1, DGKZ, CCND3, ATR, CCND1, TRIO, KRAS, HSP90AA1, SMO, STK11, PTPN11, PIK3R1, CTNNA2, SRC, CD40LG, SHC1, MAP3K1, EWSR1, MECOM, ABCA1, PPARGC1A, VHL, ADCY9, BCR, CDH20, CAMKV, MSH6, HOXA9, BCL3, SMAD4, BLM, MAPK1, NCOA2, CD44, PDGFA, ALK, PPP1R3A, FOXO1, FLT1, PIK3C3, PIK3CA, NF2, HRAS, DPYD, OR10R2, EGFR, PTCH1, MYC, FANCF, CDK7, NR3C1, ERBB4, FGFR1, CACNA2D1, EXT1, SPRY2, FGFR2, ERCC2, CTNNB1, ERCC3, MUTYH, PDZRN3, NF1, ERCC6

Column: supp_gku282_nar-00250-met-k-2014-File008.xls-SuppTable_S4_Assay_genes-Unnamed_3
Caption: SUPPLEMENTARY DATA
Genes (1414): TNFRSF8, CHEK2, TFE3, GNE, GDA, PPP3R1, IL13RA2, ATP6V1D, GPHN, INPPL1, CDC42, DCN, SRC, ABI1, IGF2R, MUC1, CYP1A1, TERT, CENPI, PIP5K1B, BCR, CCNG1, ABCC1, POLR2H, BMPR1A, HOXC13, TP73, ACVR1B, ABCB10, RAD21, TCL1A, RPN1, MPL, POFUT1, ATP5F1D, ALPI, NCK1, ETV4, HERC2, COX6B1, AKR1C2, FSTL3, ADCY10, NOTCH4, XRCC2, G6PD, CTNNB1, TRAF2, BIRC3, MAGEA1, CAMK2A, CPT1A, COL1A2, ABCA4, RASGRF2, CYCS, CREBBP, CRTC1, POLR1D, HOXA11, GRIN2B, FASN, RHOA, MYCL, ETNK2, TPR, VHL, PTPRA, MSH6, AFF3, ITGB1, KDSR, IL3, LOX, SEPHS2, CHUK, GCK, CDC42BPB, DGKQ, RAD52, ASNS, PAFAH1B2, ADSS2, GANAB, POLR2E, HSD17B1, FADD, CCND1, FOS, LGALS3BP, POLR2F, DGKB, CLDN3, FGF13, DAPK1, CEBPA, PTPRK, DUX4, CHN1, TLX1, EP300, TPM4, ABCB11, PPP1R15B, TCF12, APAF1, TAF1, BCAS1, PI4KB, ANAPC10, CERK, LATS2, CIT, CDK2, CHAT, FAM171B, CD44, INPP4A, EP400, DCT, SOCS2, CD79A, PIGS, HSPA4, UBE2M, ABCA5, BCL2L2, ELP1, CYP24A1, MAP2K7, GAST, SGPP1, PPP3CA, SMAD3, PRKCI, CDH1, ADAM12, ADCY9, STAT6, TTK, BIRC6, PPARGC1A, ACSL5, PTPRD, DSCAML1, PRPS1, NPM1, IRS1, FH, NDUFA13, KEAP1, BLM, AQR, ROR1, EPHA1, DTX1, INPP5J, AXIN2, BIK, XPC, AKT1, PTK2B, DICER1, DCC, TSC2, DIRAS3, BCL10, KIT, AKR1C1, ABCA3, LRP6, IL15, RAD51B, PTPRG, CAMK4, DGKG, DHFR, CDX2, NIPBL, CLTCL1, ENO2, WRN, GALNS, POLRMT, FURIN, ALDH3B2, MN1, MPO, PTPN13, MCL1, MARK4, RHEB, KDM4B, PIP4K2A, GNAI1, TP63, ZIC2, KMT2A, HMGA1, GGT1, GUCY1A2, CSNK1E, CCNA2, GNA12, FBXW7, LMTK2, SUV39H1, DLC1, SPP1, HIP1, BCL9, ALS2, LRRC7, AFDN, IFNB1, DAXX, DUSP9, FAS, CSNK1G2, ATP6V1G2, CAMKK1, LCP1, TGFBR1, CYP51A1, CDK9, GRIN2A, ITK, DNAJC15, ADAMTS12, CCR1, TAF1L, TMEFF2, NBN, PTEN, CYP27B1, SP1, IGF2, CYP17A1, PIP4K2C, PGK1, HSPB1, TNFRSF1B, CLSPN, ERCC5, SPRY2, MAPKAP1, CYB5R3, POLR2B, TGFBI, MAPK9, ETV6, PPARA, NOTCH2, AKT3, FUT1, CCNE1, ITPKA, BCL6, SERPINB5, FANCA, EPHB1, ADGRG4, ASTN1, CYP11B1, PRKAR1A, FCRL4, DGKA, MGMT, IRS2, SSX2, CDC27, CSF3R, NFKBIA, CD36, ADCK1, ALPK2, PTK7, SDHC, INPP5A, CD9, POLR2A, LMO7, CDKN2A, FBLN1, NUP153, EPHA5, POLM, FN1, GCLM, STK11, TUSC3, PIK3CB, PRKACG, ENPP2, CAMK1G, ATR, FYN, GPI, ALDOA, ABL1, AXIN1, USP7, HOXA13, HECW1, CTNNA2, ALOX15, RAP1GDS1, PTCH2, GNB2, CLTC, LIG3, DPYD, ADAMTSL1, HIF1A, TNC, CCKBR, SYP, SFN, A4GALT, FHIT, MAP2K4, CYP1B1, CAMK2G, HDAC7, CENPF, RAN, SYNJ2, RRM1, PCSK7, HRAS, PPP2R1A, NADK, ARNT2, UBE2O, GHR, COL11A1, NEK10, SNCG, GJA1, AKAP4, EPHB6, FLCN, WWOX, CACNA1H, SSX4, ENO1, ETV1, DNMT3B, MEOX2, PPP1R13L, MELK, ERCC3, EEF1A2, ABCC4, DTX4, FEV, HSD11B1, PRKCZ, FGFR4, LINGO2, TOP2B, ADM, CDK6, FHL2, SMAD4, BRCA1, MRTFA, ILK, IQGAP1, MMP9, ZMYM2, GATA1, BRIP1, DHRS7, ATRX, HPSE, AURKA, MYH11, CAMK2B, CBFA2T3, WNT8B, ABCA13, CSF3, BRCA2, PTPRM, XPA, ELOVL2, STAT3, PGR, THBS1, CSMD3, KDR, SPARC, NR3C1, RAP2A, PDPN, PAX5, PIK3CA, ABCD4, MAPK8, VCAM1, ADAM22, EPO, EPHB4, DUSP26, MAML1, CCNA1, DOT1L, TAFA5, FGF2, CARM1, COL4A6, MRE11, NCOA3, DPP10, POLD1, ATRNL1, LYN, DGKI, CYP19A1, SCYL1, GSTM3, XRCC6, IGFBP5, FZD6, PPME1, ALDH1A3, ATP6V1G1, COL3A1, CARS1, MAP3K1, ALDOC, ZMYND10, AFF1, ITGA5, ELN, HK1, ATF3, POLA1, FEN1, RHOC, PIK3C2B, PRKCD, ADCY2, CDC5L, SPHKAP, IL1R1, SUV39H2, PLAAT1, CSF2, EEF1A1, NMBR, CDC7, ELK1, CUX1, GLG1, GPR158, RPS6KA1, CACNA2D3, CYLD, DNAJA4, CNTN1, CHEK1, MATK, CCDC6, CSNK1D, ALK, SH3GL2, ECHS1, LGALS3, TNFRSF10D, RHOB, E2F4, HNF1A, IL2RA, PLK3, SOCS1, MSN, JUN, ICAM1, ADAR, SIK2, ETS2, RUNX1, RARA, MET, AQP1, CIITA, ADH1A, PDGFRB, INHBA, MYO18B, ERRFI1, TFEB, ARHGEF7, KNL1, CACNA1F, ACYP1, GAS7, RASA1, EIF5A, ARAF, ERG, FAM53B, TRIM33, NOTCH3, ATP8A2, ARHGEF12, TMPRSS2, STAG2, WNT10B, MUSK, MAGEE1, TYMP, EHMT2, CCND3, LATS1, SOWAHA, DUSP3, CYP2A7, TFG, EGFR, GRM3, MINPP1, GALNTL5, NUP98, RIMS2, CFP, CTNND1, GAS1, FKBP9, CHD8, ACSBG1, FSTL5, MAP2K2, EZH2, STAT1, CDKN1A, PRKCH, AXL, XRCC1, SGK1, CASP8, WNT4, GSTA1, HMGB2, SUFU, CHKB, ALDH1A1, ATM, PRKCG, FANCD2, ASCC3, SMARCB1, ATP6V0A1, CD2, BCL2L1, ADAM28, POLE, DDIT4, BCL11A, PPP2CB, DNM3, POLD4, NCKIPSD, NTRK1, NTRK3, ANAPC4, ANG, ATP5MF, ROR2, REL, MADD, CSF1R, INPP5E, CIC, SOD2, IL2, ROBO2, CARS2, EDNRA, EPHA3, FLT3, RAC3, PLAG1, ROCK1, IMPA2, ADK, MDC1, PLAT, RPL22, BAD, MAPK11, PTPN11, MALT1, PLA2G5, STYK1, RAD54B, TFAP2A, SMO, CTNNA1, PLCB1, HCK, ALG12, ERC1, BCL7A, CSNK2A2, DST, AKT2, MAPK12, TSC1, HMGB1, ADCK2, PLD2, POLR2L, DHRS3, SYK, F8, GUCY2D, TBK1, HLA-DQA1, KTN1, CNBP, HEPH, EDIL3, SETDB1, EYA2, CTBP1, MAOA, ALDOB, SHC2, ERCC6, DLST, EIF2AK4, JAK2, PTK2, GRM1, MKI67, ATIC, PPP1R13B, PTCH1, ALAD, TGFBR2, ZBTB16, CCNB1IP1, FOSL1, IL1B, INPP5B, KLF6, ADCY4, AK5, NODAL, PPP2R1B, ROBO1, RALBP1, COL18A1, SERPINE1, HSD17B3, CBL, ERCC4, HDAC1, TLE1, RASGRF1, JUNB, CDH4, CHL1, ASPH, GRIA4, ADAM19, IGF1R, LIG1, HMGA2, CPT1B, UBR5, CENPU, MTHFR, LFNG, PDE4DIP, CHKA, TRRAP, SAT1, NUMA1, DDO, CNTN5, CAV1, MDM4, AKR1D1, FBXW2, NFATC1, RPS6KA3, KLK7, RIT2, TYMS, FUT9, IGFBP6, EPHX2, GATA6, CREB1, GSTM5, TPM3, CDC25C, RAD54L, FCGR2B, SMARCA4, EPHA10, TMT1B, ITPK1, CDC16, POU2AF1, HDAC4, GAB1, MBD2, HSPA8, CAD, HDAC10, CDKL5, ABCA1, AURKB, HS6ST3, NFKB1, DNMT1, ERN1, CDC25A, EIF2S3, DDR1, RPS6KA2, TFRC, SULF1, ASPSCR1, PPARG, GSTM2, PAK3, CLGN, GSTP1, PRDM16, INSRR, ABLIM2, PPM1E, ESR1, ENTPD6, RRM2B, ERCC1, MAF, BMP4, TNFRSF17, CDKN2B, TP53, DLL3, NOS2, FGF9, SMARCA2, CDC14B, PRRX1, NSD3, PLCG1, GLO1, FZD1, PLSCR1, ATP6V0A4, CYP21A2, DNM1, ARHGAP26, APC2, CDH11, FRMPD4, DUSP1, GCLC, SS18, CYP11A1, EPS15, RET, CDC25B, ITGB2, NUMB, FANCE, CD99, CHST14, ADAMTS20, SPEN, CAMTA1, PTGES, CAVIN3, RARB, CARD11, NME1, SNW1, PPARGC1B, FLI1, EGF, CLP1, ADCY3, ETV5, RAD51, SFRP2, MST1, CST3, KLK3, ARG2, RUNX2, DCX, PRP4K, EPHA4, DGKD, MAML2, EPHA7, COX6C, FBXW11, PIK3R5, CACNA1G, TLR4, NUTM1, GFAP, FOXO4, E2F3, BID, GTPBP4, ALDH7A1, PLCG2, POLE3, ADCY7, BCL3, PPP1R3A, HLA-DRA, ANPEP, AMER1, MAPK14, CLDN4, PPM1D, ING1, SDC1, PIK3R2, A2M, SPINK1, NCOA6, DDIT3, TPO, TIAM1, NPY, BCL2, E2F1, EWSR1, AKAP6, VEGFC, LIFR, DDB1, PAX8, CDKN1C, EPHA2, ICAM3, ZNF384, SHTN1, DGKH, VEGFD, POLR2K, CLYBL, TNFRSF1A, IL1RN, ZNF331, TNK2, PIK3C3, MSH2, ZNF217, MMP2, RPS6KB1, ALDH2, DES, ELF1, DLEC1, APBB1IP, GPLD1, CD19, LDHB, JAK3, APEX1, GSN, MAP3K8, AKAP9, PALB2, RAB3D, NR2E1, ITGB3, FNBP1, KAT2B, AKAP12, ING4, NFKB2, MDH1, MIF, ABCA9, PAX7, CBFB, IL6, VEGFA, APOD, FANCC, FLT1, XRCC3, ITGA8, FLT4, SGPP2, EIF4EBP1, BRAF, IKBKB, PAK6, LMTK1, MUTYH, KRAS, AGPAT2, ATP13A1, MLLT11, HSD17B2, ABCC3, CDK8, ERBB4, LRP1B, PPP3CB, LAMA1, HGS, SLC2A1, HSPA2, FZD7, TSPAN31, ERBB2, ROS1, CYP3A4, GOLGA5, B3GAT1, MAD2L1, INSR, MAP2K3, SLC45A3, TRIP11, UGT1A1, PIK3R4, ADCY8, PTPN1, CDKN2D, SETD7, FGFR1, FGF14, LAMP1, PMS2, CNTN3, GALNT5, PCM1, ADA, INPP4B, CD40, IL6ST, NUDT1, LCK, PLA2G2A, XIAP, TYK2, SDHB, AK2, HLF, SDHD, PTPRS, GSTZ1, IMPA1, PTTG1, GATA4, TRIM24, FBXO24, CYP2A13, PRKD1, ACADM, SFRP4, DDB2, PHIP, TSHR, CASP3, BTG1, FOXO3, APC, PDGFA, LTK, OLIG1, SHOX2, CYP2B6, BUB1B, OMG, ETNK1, HEYL, NRP1, PRMT1, TES, TFPI2, NOS1, DNMT3A, ACSL6, PIM1, PTBP1, LMO2, GUCY2C, CDC34, RICTOR, VAV1, HDAC2, AMD1, AR, FZD8, RAD50, PLS3, ANGPT2, PCNA, FLNA, EPHA8, PTPRC, HDAC9, GRM5, HSD17B4, FLNB, PAX3, MNAT1, HOXD11, HGF, LTBP1, NSD1, IRS4, TK1, BIRC5, ENTPD5, CCK, PIK3R1, EDRF1, ATF1, GLI3, HNRNPA2B1, EPHB2, EDN1, TAL1, EXT2, L1CAM, HK2, EPHB3, SMAD6, CTNNA3, ERBB3, P2RX7, LPAR1, PAK1, NR0B1, CD40LG, DDX6, PPP2CA, PIK3CG, TCF3, TP53BP1, FGF1, PARP2, HDAC6, HDAC5, TAP2, HLA-G, FKBP1A, TLX3, CYP1A2, PRKCQ, UBE2C, CTNND2, FUS, DUSP2, POPDC3, WNT11, CKB, EML4, RGS6, IGFBP3, DLL4, AFF4, AMH, AKR1C4, EREG, KAT6A, SAT2, ALDH6A1, TGFB3, THBD, RPA3, ABCG2, KCNB1, BCAR1, PLA2G6, COX4I1, RELA, LHFPL6, NOS3, KAT6B, RANBP17, EIF4E, STAG3, GLI1, TNFSF10, ITPR2, NOTCH1, CDC14A, AMFR, DUT, PRKCB, GMPS, RASSF1, GRB2, BSG, MYC, CSTA, DUSP10, MLH1, CTSB, PI4KA, IDH2, GSTT1, COQ6, TG, NF2, PRKCA, FGFR3, FZD10, PTPN6, INPP1, PSEN1, CXCR4, RBPJ, PLAU, MAP2K6, NRAS, ADCY1, IDH1, IFNG, CYP2A6, AHR, RASGRP1, KALRN, CASK, HSP90AB1, ABCB8, GADD45A, CRKL, KIF2C, RUNX1T1, LGI1, BMPR2, BUB1, PML, ERCC2, EXT1, CHST12, LDHA, DUSP12, GPT, GALT, SMAD7, TOPBP1, ARSD, BAX, GDF6, VDR, RCHY1, MAFB, GAMT, IL1A, FKBP8, AOC3, LIG4, FGFR2, ASL, MYH9, MEN1, EIF2AK2, ADH7, GSK3B, FANCM, GATA3, ADAMTSL3, CCND2, RAC2, SHC1, ARHGAP29, CTSD, HOXA9, BARD1, ADCY5, ENPP4, GUK1, MAPK1, GRIK1, BCL11B, MYB, EIF4A2, EPHA6, ATP6V1E1, RPS6KB2, CEP43, ADCY6, TNFRSF10B, COMT, IGFBP2, NCOA2, ACP5, WT1, JUP, ACSS1, AKAP13, NKX2-1, PHB1, ADGRB3, DPAGT1, FDPS, FBXL18, CDK4, SOX11, UBE2B, DIP2C, DTX3L, GPC3, DNAH8, SIRT1, DGKE, CUL4A, FZD3, PRKN, SMAD2, NR2F2, ATF2, NUP214, DAB2, PTHLH, AURKC, SIRT5, ACTB, PAK5, ACTR3B, TYRO3, HSD3B2, FUT8, GNG3, ANAPC11, IGF1, GSTM1, MAP2K1, MLH3, HDAC8, PDGFRA, KLK10, FRS2, IGF2BP1, CSNK2A1, ANAPC2, FLNC, PMS1, COPS5, CDKN1B, MOB1A, AMBP, KLF4, GNG10, PTPA, PTGS2, ELL, RAF1, ADAM15, CHIC2, ERCC8, DDR2, IL13, BRD4, EIF2S1, ANAPC5, STIL, HIRA, ABCA7, ACKR3, HSP90AA1, TIE1, PPP2R2B, EDNRB, CHD9, FANCG, MYCN, GTF2H4, POSTN, AGAP2, LMNB2, FOXC1, GPX4, MDM2, PKM, FANCF, NUP133, THRB, PLCB2, ACP3, PLPP2, CALM1, SLC35E3, LRP5, FASLG, GRB10, DDX4, NF1, GUCY2F, CXCL8, PTPRF, ABCA6, CNTRL, PDPK1, PTPRT, NRP2, ESR2, FBN2, UBE2I, CDC42BPG, MAPKBP1, OLIG2, SLC7A5, ANGPT1, PIK3CD, TNF, NUP58, JUND, DDX23, CCL2, BMPR1B, PARP1, FIP1L1, TFPT, FOXO1, CASP4, GNAS, TOP1, KMT2C, AKR1C3, PLAGL1, LAMA5, EIF2AK1, RAC1, NAV3, MAD1L1, ARNT, ELF4, ATP11A, ABCD2, ABL2, DHCR24, RB1, ETS1, PIKFYVE, FES, PRMT8, DCLK2, NCOA4, NTRK2, HDAC3, ALCAM, ACVR2A, PEG3, CDK7, PGF, GLRX3, PFKP, YWHAH, MDH2, CSNK1A1L, SOS1, MAP2, PLCB4, ITGAV, RYR3, H4C9, SKP2, GALNTL6, CDKN2C, CLU, PLK1, DLL1, FCGBP, DDX54, CASP1, ID1, CYP2J2, DEK, IL7R, ADAM17, GOPC, HOXD13, CDC73, ADHFE1, DGKZ, MERTK, DDX18, VIP, TEK, PDGFB, COL1A1, TFDP1, ACO2, BAAT, HUWE1, MAPK3, PAPSS2, ALPP, PTPRJ, DNM2, NAT2, ESRRA, MST1R, GNRH1, ABCB1, PTPRB, NCOR2, DDX10, TOP2A, MYOD1

Column: supp_gku282_nar-00250-met-k-2014-File008.xls-SuppTable_S4_Assay_genes-Unnamed_4
Caption: SUPPLEMENTARY DATA
Genes (46): TP53, CDK2, FGFR1, CD44, FGFR3, ATR, JAK2, APC, VEGFD, RUNX1, CHD5, BCL2, VEGFA, SMAD4, CD40LG, STAT1, STK11, FGFR2, MAP2K1, TERT, KIT, TGFBR2, PARP1, ATM, HDAC2, BRCA2, MAPK1, PDGFA, FOS, MSH2, AKT2, ABL1, TSC2, AKT1, BLM, BRAF, ERCC5, CDH1, SRC, KLF6, CDKN1B, MYC, ZFY, PCNA, CERK, BRCA1

Column: gku282.nxml--Gene
Caption: variant calling was conducted with Varscan2 on the matched sample sequence data (Supplementary Table S1**4**)  Somatic coding mutations identified among 313 cancer genes from a colorectal cancerEPHA8BCL11AFGFR3TRIOBRAFMLL3PTCH1HRASPMLCREBBPMAP2K2NOTCH3DNMT3BACVR2ATGFBR2PIK3CBMECOMFLT4CCND3NF1TCF4PLCG1
Genes (22): NF1, PLCG1, BCL11A, FGFR3, CREBBP, MECOM, ACVR2A, CCND3, EPHA8, TRIO, PML, PIK3CB, KMT2C, TCF4, MAP2K2, FLT4, DNMT3B, PTCH1, HRAS, BRAF, TGFBR2, NOTCH3
